Paper: PMC9627366
Source: Rummagene, which extracts columns of genes from supplementary tables. Genes are given as human symbols even where the study used another organism, and not in the table's order.

Column: CNS-28-2104-s005.docx-0-SQLE
Caption: Next, the comprehensive ferroptosis‐related gene set was downloaded from a previous article 24 (Table **S3**)  Table S3  Click here for additional data file
Genes (5): CHAC1, AKR1C1, GCLM, FDFT1, NCOA4

Column: CNS-28-2104-s005.docx-0-FANCD2
Caption: Next, the comprehensive ferroptosis‐related gene set was downloaded from a previous article 24 (Table **S3**)  Table S3  Click here for additional data file
Genes (5): ALOX15, FADS2, NQO1, GOT1, FTH1

Column: CNS-28-2104-s005.docx-0-HMGCR
Caption: Next, the comprehensive ferroptosis‐related gene set was downloaded from a previous article 24 (Table **S3**)  Table S3  Click here for additional data file
Genes (5): ACACA, DPP4, KEAP1, TP53, PTGS2

Column: CNS-28-2104-s005.docx-0-MT1G
Caption: Next, the comprehensive ferroptosis‐related gene set was downloaded from a previous article 24 (Table **S3**)  Table S3  Click here for additional data file
Genes (5): NOX1, ACSL4, IREB2, ALOX5, CISD1

Column: CNS-28-2104-s005.docx-0-CD44
Caption: Next, the comprehensive ferroptosis‐related gene set was downloaded from a previous article 24 (Table **S3**)  Table S3  Click here for additional data file
Genes (5): NFS1, HSBP1, EMC2, HMOX1, AIFM2

Column: CNS-28-2104-s005.docx-0-AKR1C3
Caption: Next, the comprehensive ferroptosis‐related gene set was downloaded from a previous article 24 (Table **S3**)  Table S3  Click here for additional data file
Genes (5): CS, CARS1, G6PD, LPCAT3, SLC1A5

Column: CNS-28-2104-s005.docx-0-GPX4
Caption: Next, the comprehensive ferroptosis‐related gene set was downloaded from a previous article 24 (Table **S3**)  Table S3  Click here for additional data file
Genes (5): ACO1, AKR1C2, PGD, GLS2, ALOX12

Column: CNS-28-2104-s005.docx-0-STEAP3
Caption: Next, the comprehensive ferroptosis‐related gene set was downloaded from a previous article 24 (Table **S3**)  Table S3  Click here for additional data file
Genes (5): GSS, PHKG2, NFE2L2, CBS, ZEB1

Column: CNS-28-2104-s005.docx-0-HSPB1
Caption: Next, the comprehensive ferroptosis‐related gene set was downloaded from a previous article 24 (Table **S3**)  Table S3  Click here for additional data file
Genes (5): GCLC, ATP5MC3, SLC7A11, SAT1, PEBP1

Column: CNS-28-2104-s005.docx-0-CRYAB
Caption: Next, the comprehensive ferroptosis‐related gene set was downloaded from a previous article 24 (Table **S3**)  Table S3  Click here for additional data file
Genes (5): ACSL3, ABCC1, ACSF2, TFRC, RPL8

Column: CNS-28-2104-s008.docx-0-TMSL8
Caption: co‐expression genes and their |logFC| ≥ 1 and p < 0.01 (Figure S3, Table **S7**)  Table S7  Click here for additional data file
Genes (14): CSTA, EPHB1, CP, SYT13, CXXC4, ELAVL4, CD52, KLRC2, HPR, MS4A6A, CXCL8, DLL3, CD48, HAMP

Column: CNS-28-2104-s008.docx-0-DCX
Caption: co‐expression genes and their |logFC| ≥ 1 and p < 0.01 (Figure S3, Table **S7**)  Table S7  Click here for additional data file
Genes (14): USP43, MAGI1, CCL2, NKAIN1, TIMP1, HMGCS1, IFI30, PBK, SLITRK4, APOC1, FBXO32, CD69, CCL20, MYBPH

Column: CNS-28-2104-s008.docx-0-SQLE
Caption: co‐expression genes and their |logFC| ≥ 1 and p < 0.01 (Figure S3, Table **S7**)  Table S7  Click here for additional data file
Genes (14): F13A1, NETO1, DACT2, CLEC2B, XKR4, S100A9, PAK3, PAQR9, GPR65, PROM1, CAMP, SPOCD1, UBD, MOXD1

Column: CNS-28-2104-s008.docx-0-MYT1
Caption: co‐expression genes and their |logFC| ≥ 1 and p < 0.01 (Figure S3, Table **S7**)  Table S7  Click here for additional data file
Genes (14): LYVE1, LY96, GBP2, LUZP2, VAMP8, DOK6, NMU, GLCCI1, DKK1, ABCC3, CCL8, COL9A1, LGALS3, CENPF

Column: CNS-28-2104-s008.docx-0-NXPH1
Caption: co‐expression genes and their |logFC| ≥ 1 and p < 0.01 (Figure S3, Table **S7**)  Table S7  Click here for additional data file
Genes (13): CH25H, GNG4, DGKI, SAA2, CLCF1, LAIR1, OSM, COL9A3, SYT4, CXCL3, CFD, IL6, SLITRK1

Column: CNS-28-2104-s008.docx-0-MEX3B
Caption: co‐expression genes and their |logFC| ≥ 1 and p < 0.01 (Figure S3, Table **S7**)  Table S7  Click here for additional data file
Genes (14): RAB3C, NNMT, LRRC4, BATF, FLRT3, FHOD3, ANGPTL4, SALL3, SLPI, PTX3, COPZ2, CXCL14, NR0B1, LY86

Column: CNS-28-2104-s008.docx-0-KCND2
Caption: co‐expression genes and their |logFC| ≥ 1 and p < 0.01 (Figure S3, Table **S7**)  Table S7  Click here for additional data file
Genes (14): LOX, TSLP, CD33, CCL7, FGFBP3, FBXL16, SOX11, SOX4, ANO3, CFB, CLDN23, CHI3L2, FCGR2B, TMEM132B

Column: CNS-28-2104-s008.docx-0-HES5
Caption: co‐expression genes and their |logFC| ≥ 1 and p < 0.01 (Figure S3, Table **S7**)  Table S7  Click here for additional data file
Genes (11): MMP7, RIT2, OPCML, S100A8, CENPV, DSCAM, CXCL2, C3, SRPX2, S100A4, C6orf141

Column: CNS-28-2104-s008.docx-0-RNF165
Caption: co‐expression genes and their |logFC| ≥ 1 and p < 0.01 (Figure S3, Table **S7**)  Table S7  Click here for additional data file
Genes (14): IL21R, NEXMIF, APOC2, KLRC3, LTF, RTKN2, PDGFRA, TOX3, PDPN, PLA2G2A, AIF1, SOD2, MS4A4A, LYZ

Column: CNS-28-2104-s008.docx-0-SUSD5
Caption: co‐expression genes and their |logFC| ≥ 1 and p < 0.01 (Figure S3, Table **S7**)  Table S7  Click here for additional data file
Genes (14): NEFL, MEX3A, C1S, MEGF11, SERPINA3, KIAA1549, SAA1, PAK5, AQP9, PI3, POSTN, SPP1, CYBA, NAMPT

Column: CNS-28-2104-s007.docx-0-SQLE
Caption: co‐differentially expressed among the aforementioned three datasets by the Venn analysis (Figure 1A, Table **S4**)  Table S4  Click here for additional data file
Genes (15): VEGFA, ATM, IPO7, OSMR, TP53INP1, JAG1, GINS4, ATF5, NIM1K, BROX, BTG4, GPER1, ELK4, G3BP1, PPM1D

Column: CNS-28-2104-s007.docx-0-FANCD2
Caption: co‐differentially expressed among the aforementioned three datasets by the Venn analysis (Figure 1A, Table **S4**)  Table S4  Click here for additional data file
Genes (15): CCDC15, ZNF493, PPFIBP1, KCTD1, ING3, PARVB, PARP11, RADX, YME1L1, N4BP2L2, STXBP6, GAB1, ENTR1, WHRN, HNF4A

Column: CNS-28-2104-s007.docx-0-SMS
Caption: co‐differentially expressed among the aforementioned three datasets by the Venn analysis (Figure 1A, Table **S4**)  Table S4  Click here for additional data file
Genes (15): CMBL, EVI2A, YPEL1, ESR1, BAX, ZNF148, SLC34A1, SYNCRIP, ABCG1, POLQ, BRD2, EXD2, PLN, LCE1E, ZMAT3

Column: CNS-28-2104-s007.docx-0-ASPH
Caption: co‐differentially expressed among the aforementioned three datasets by the Venn analysis (Figure 1A, Table **S4**)  Table S4  Click here for additional data file
Genes (14): THRA, MIDEAS, HECTD2, SIPA1L2, WTAP, CCNG1, MSI2, TPR, GRM2, AQP4, TUBD1, FNIP2, C10orf88, ASH1L

Column: CNS-28-2104-s007.docx-0-DNM1L
Caption: co‐differentially expressed among the aforementioned three datasets by the Venn analysis (Figure 1A, Table **S4**)  Table S4  Click here for additional data file
Genes (15): ZNF337, BNIP3, SSX3, PPIP5K1, ZNF491, MCL1, FSCN1, KMT2E, TMCC1, MYCN, HELLS, KLF3, CYP1B1, PCDHB6, STAT1

Column: CNS-28-2104-s007.docx-0-MELTF
Caption: co‐differentially expressed among the aforementioned three datasets by the Venn analysis (Figure 1A, Table **S4**)  Table S4  Click here for additional data file
Genes (13): SALL1, CDK5R1, CYP2E1, RTTN, HNRNPC, DTNA, BTBD7, IPPK, CEP295, BTG2, BOLA2, TMEM43, SPTBN1

Column: CNS-28-2104-s007.docx-0-HAUS2
Caption: co‐differentially expressed among the aforementioned three datasets by the Venn analysis (Figure 1A, Table **S4**)  Table S4  Click here for additional data file
Genes (14): PTGR3, ABCA1, SLC5A3, ATP6V0E1, PGK1, USP12, RCAN1, MAGEE1, TNS1, SOCS3, CHRNA10, MYL10, G3BP2, THSD7A

Column: CNS-28-2104-s007.docx-0-SLC38A10
Caption: co‐differentially expressed among the aforementioned three datasets by the Venn analysis (Figure 1A, Table **S4**)  Table S4  Click here for additional data file
Genes (14): EFCAB7, AGAP1, KIF13A, PDLIM5, SFRP1, PPM1A, WDR27, LARP4, CX3CR1, PRDM1, HAPSTR1, NAPG, FOXN3, NFIC

Column: CNS-28-2104-s007.docx-0-CDK1
Caption: co‐differentially expressed among the aforementioned three datasets by the Venn analysis (Figure 1A, Table **S4**)  Table S4  Click here for additional data file
Genes (14): ARL6IP6, OSBPL3, EPB41L5, DHX9, ALS2, GPSM2, AKT3, PDE4A, FAM111A, PATZ1, FST, CLIP1, CENPF, CKAP2

Column: CNS-28-2104-s007.docx-0-ARHGAP28
Caption: co‐differentially expressed among the aforementioned three datasets by the Venn analysis (Figure 1A, Table **S4**)  Table S4  Click here for additional data file
Genes (14): SORBS2, HDAC9, ARPP21, VANGL1, RPS15A, PDE8A, CASP7, STIM2, PPHLN1, HNRNPA2B1, NRG1, RFXAP, TMEM106C, TIGAR
